Paper: PMC7189804
Gene lists read by software from the paper's tables and supplementary files (Rummagene). Names were converted to human gene symbols, whatever the organism studied; row order is not kept.

Column: v1.xml-Table_1-Gene
Genes (14): APOBR, FOSL2, FPR1, HACD1, ICAM1, IPCEF1, MYO1C, NSMCE1, NUP43, OR10J5, PRR5L, PVALB, RBM15B, TICAM2

Column: v1.xml-Table_2-Gene
Genes (9): APOBR, ATXN2L, DCAF1, FOSL2, IL27, IPCEF1, LAT, NCF4, PRR5L
